Paper: PMC7059686
Source: Rummagene, which extracts columns of genes from supplementary tables. Genes are given as human symbols even where the study used another organism, and not in the table's order.

Column: NIHMS1034721-supplement-Suppl_3.xlsx-Supplementary_file_3-Samples
Caption: the data in recently published article [2]. Please see files “Supplementary Files 2 and **3**  An example of additional information of data
Genes (19): FAU, HTR1E, PSMD1, RPS13, RPS15, RPS16, RPS17, RPS18, RPS19, RPS20, RPS21, RPS23, RPS24, RPS25, RPS26, RPS27, RPS28, RPS29, RPS5
